Paper: PMC11701539
Gene lists read by software from the paper's tables and supplementary files (Rummagene). Names were converted to human gene symbols, whatever the organism studied; row order is not kept.

Column: gkae1016.nxml-Table_2-Unnamed_0
Genes (14): CYP2B6, CYP2C19, CYP2D6, NUDT15, VKORC1, CYP3A5, TPMT, HLA-B, CYP4F2, UGT1A1, DPYD, CYP2C9, HLA-A, SLCO1B1
